Paper: PMC11040860
Source: Rummagene, which extracts columns of genes from supplementary tables. Genes are given as human symbols even where the study used another organism, and not in the table's order.

Column: 12935_2024_Article_3333.nxml-Table_3-Genes
Genes (15): ICAM1 DHX15 RPS6KB1 SOD2 RACGAP1 PRC1 RPS12 RPS5 AHCY EGR1 BNIP3 RAD21 JUNB MYC NME2

Column: 12935_2024_Article_3333.nxml-Table_4-Genes
Genes (7): JUNB EGR1 CCL3L1 ID3 CDKN1A PRC1 IL6

Column: 12935_2024_3333_MOESM3_ESM.docx-0-Gene
Genes (19): JUNB RACGAP1 PRC1 RAD21 RPS5 RPS12 NME2 MYC SOD2 CDKN1A RPS6KB1 AHCY ID3 DHX15 BNIP3 EGR1 ICAM1 CCL3L1 IL6
